Paper: PMC8987018
Source: Rummagene, which extracts columns of genes from supplementary tables. Genes are given as human symbols even where the study used another organism, and not in the table's order.

Column: Table_1.xlsx-S2-Table_S2_Differentially_expressed_genes_of_pyroptosis_group_in_neuroblastoma
Caption: the ESTIMATE algorithm to infer immune scores and tumor purity for the three groups (**Supplementary Table S1**)  Click here for additional data file
Genes (165): A2M, ABCC3, ACP5, ADAMDEC1, ADRB2, AHR, AIF1, ALDH1A1, AMIGO2, ANKFN1, ANXA1, ANXA2, AOAH, APBB1IP, APOC1, APOE, ARHGAP9, ARHGDIB, B2M, BIRC3, C1QA, C1QTNF2, C1R, C1S, C3, C7, CACNA2D3, CAPG, CASP1, CCL18, CCL19, CCL2, CCL21, CCL5, CCR7, CD163, CD163L1, CD2, CD3D, CD48, CD52, CD53, CD69, CD74, CGNL1, CLEC4E, CRABP1, CSF1R, CTSS, CUX2, CXCL9, CYB561, CYBB, CYTIP, DBH, DCN, DDC, DENND2D, DLK1, DNASE1L3, DUSP4, ECEL1, EXO1, FGL2, FOS, FUCA1, GAL, GCGR, GFRA3, GIMAP2, GIMAP7, GIMAP8, GPNMB, GPR171, GZMA, GZMK, HCLS1, HK2, HLA-B, HLA-C, HLA-DMA, HLA-DMB, HLA-DPA1, HLA-DPB1, HLA-DRA, HLA-E, HLA-F, HOXD10, IL18, IL2RB, IL32, IL4I1, IL7, IL7R, IRF8, IRX5, ITGA8, ITGB2, ITM2A, KLRB1, KRT19, LAMA4, LCK, LCP1, LCP2, LEF1, LGALS2, LST1, LTB, LUM, LYZ, MAL, MDGA1, MMP9, MND1, MPEG1, MYCN, NAV3, NCAN, NGFR, NLRP3, NMU, NPC2, NPY, NTRK1, NXPH1, OSBPL3, PHGDH, PKIB, PLA2G7, PLEK, PMP22, PRKCB, PRPH, PRSS12, PSAT1, PTGDS, PTPRH, RAB3B, RAC2, RGS1, RGS5, RGS9, SCG2, SLAMF7, SLAMF8, SLC15A3, SLC18A2, SLC30A3, SLCO2B1, SV2B, SYT13, TAP1, TBC1D10C, TFAP2B, TGFBR2, TIMD4, TNFRSF14, TRPV2, TWIST1, TYROBP, VAMP8, VCAM1, ZAP70, ZFP36

Column: Table_1.xlsx-S2-Unnamed_8
Caption: the ESTIMATE algorithm to infer immune scores and tumor purity for the three groups (**Supplementary Table S1**)  Click here for additional data file
Genes (154): ABCA8, ADAMTS1, AHR, ALOX5AP, ANGPTL4, ANXA1, APOD, AREG, ARHGAP9, BIRC3, BST2, C1R, C1S, C3, CASP4, CCL19, CCL2, CCL21, CCL8, CCR7, CD163, CD19, CD37, CD53, CD69, CD74, CD83, CD86, CEBPB, CEBPD, CFD, CFI, CH25H, COMP, CRLF1, CRYAB, CXCL1, CXCL10, CXCL14, CXCL2, CXCL9, CYP1B1, CYTIP, DBH, DCN, DDC, DUSP2, DUSP5, EFEMP1, EGR1, EGR2, EMP1, EMP3, EYA1, F13A1, F3, FBLN2, FBLN5, FCGR2A, FMOD, FOS, FOSB, FPR1, GADD45B, GBP1, GBP5, GPR183, GPR22, GZMB, HCST, HLA-DMA, HLA-DPA1, HLA-DPB1, HSPA6, ICAM1, IER3, IFI16, IFI44, IFI44L, IFI6, IFIT1, IFITM1, IFITM2, IFITM3, IL1B, IL33, IL6, INSM2, ISG15, ISG20, JUNB, KLF2, KLF4, LILRB2, LUM, MAL, MAP3K8, MARCO, MNDA, MS4A1, MT1X, MT2A, MX1, MX2, NFKBIZ, NNMT, NR4A1, NR4A2, NR4A3, NTRK1, NXPH1, OGN, OSM, PLAC8, PLAUR, PLEKHA4, PLSCR1, PMP2, POU2AF1, PTGDS, PTGS2, PTX3, RGS1, RGS16, S100A10, S100A8, SELE, SELL, SERPINF1, SERPING1, SERTAD1, SFRP4, SLC18A1, SLFN11, SOCS3, SOD3, SP110, SPHK1, SRGN, SRPX, TAP1, TBC1D10C, TCL1A, TFAP2B, TGFBR2, THBD, THBS1, THBS4, TIMP1, TM4SF1, TRIM22, VSIG4, ZFP36, ZFP36L1

Column: Table_1.xlsx-S2-Unnamed_16
Caption: the ESTIMATE algorithm to infer immune scores and tumor purity for the three groups (**Supplementary Table S1**)  Click here for additional data file
Genes (867): A2M, ABCA6, ABCA8, ABCC3, ABI3, ABI3BP, ACP5, ACSL5, ACSS1, ADA, ADAM28, ADAMDEC1, ADAMTS1, ADCY4, ADH1C, ADRA2A, AEBP1, AHNAK, AHR, AIF1, AIM2, ALDH1A1, ALDH1A3, ALOX5, ALOX5AP, AMIGO2, ANGPTL4, ANXA1, ANXA11, ANXA2, AOAH, AOC3, APBB1IP, APOBEC3G, APOC1, APOD, APOE, APOL1, APOL3, APOL6, AQP1, AREG, ARHGAP18, ARHGAP25, ARHGAP30, ARHGAP4, ARHGAP9, ARHGDIB, ARHGEF6, ARID5B, ARPC1B, ARRDC2, ASPA, ASPM, ATF3, ATP1A2, AXL, B2M, B4GALT1, BACE2, BAG3, BANK1, BATF, BIN2, BIRC3, BLNK, BLVRB, BST2, BTG2, BTK, BTN3A2, BTN3A3, BUB1B, C1QA, C1QB, C1QC, C1R, C1S, C1orf162, C1orf54, C2, C3, C3AR1, C7, CAMKV, CAPG, CARD10, CARD6, CASP1, CASP10, CASP4, CASP5, CASP7, CAV1, CCDC80, CCL11, CCL13, CCL18, CCL19, CCL2, CCL21, CCL4, CCL5, CCL8, CCNB1, CCNB1IP1, CCND2, CCR1, CCR5, CCR7, CCRL2, CD14, CD163, CD19, CD1C, CD2, CD247, CD27, CD300A, CD33, CD36, CD37, CD38, CD3D, CD3G, CD40, CD44, CD48, CD52, CD53, CD6, CD69, CD72, CD74, CD79A, CD79B, CD82, CD83, CD86, CD8A, CD8B, CD93, CD96, CD99, CDH11, CDH19, CDT1, CEBPA, CEBPB, CEBPD, CENPA, CENPF, CENPH, CETP, CFB, CFD, CFH, CFHR3, CFI, CFP, CGNL1, CH25H, CHEK1, CIB1, CIITA, CKAP2L, CLDN5, CLEC10A, CLEC14A, CLEC2B, CLEC4E, CLIC2, CMTM7, CNN1, CNN2, COL12A1, COL14A1, COL15A1, COL16A1, COL18A1, COL1A2, COL3A1, COL5A1, COL5A2, COL6A2, COL6A3, COL8A1, COL8A2, COL9A3, COMP, COPZ2, CORO1A, COTL1, COX7A1, CPVL, CPXM2, CRIP1, CRISPLD2, CRYAB, CSF1R, CSF2RA, CST3, CSTA, CTSB, CTSC, CTSK, CTSS, CTSZ, CUX2, CX3CR1, CXCL1, CXCL10, CXCL11, CXCL12, CXCL13, CXCL14, CXCL2, CXCL9, CXCR3, CXCR4, CYBA, CYBB, CYBRD1, CYP1B1, CYTIP, DAB2, DAPP1, DCN, DEF6, DENND1C, DENND2D, DGKA, DHRS3, DHX58, DIRAS1, DLGAP5, DLK1, DLL3, DNASE1L3, DOCK2, DOCK8, DPEP2, DPT, DTL, DUSP1, DUSP2, DUSP5, DUSP6, EBI3, ECHDC2, EDNRB, EFEMP1, EFHD2, EGFL7, EGR1, EGR2, EHD4, ELF1, ELF4, ELL2, EMCN, EMILIN2, EMP1, EMP2, EMP3, ENG, EPB41L2, EPS8, EPSTI1, ERBB3, ETS1, EVI2A, EVI2B, EXO1, EYA1, F13A1, F3, FAM111A, FAM20A, FAM78A, FAP, FBLN2, FBLN5, FBN1, FCER1A, FCER1G, FCGR2A, FCGR2B, FCGRT, FCN1, FCRL5, FERMT3, FGD3, FGL2, FGR, FHL2, FILIP1L, FLI1, FMO2, FMO3, FMOD, FNDC1, FOLR2, FOS, FOSB, FOXO1, FPR1, FSTL1, FUCA1, FXYD1, FXYD5, GADD45B, GAL, GAS7, GATM, GBP1, GBP2, GBP3, GBP4, GBP5, GCGR, GGT5, GIMAP1, GIMAP2, GIMAP4, GIMAP6, GIMAP7, GIMAP8, GINS2, GLI3, GLIPR1, GLT8D2, GMFG, GNG11, GNG4, GNLY, GPIHBP1, GPM6B, GPNMB, GPR171, GPR18, GPR183, GPR34, GPR65, GRN, GSDMD, GSN, GYPC, GZMA, GZMB, GZMH, GZMK, HAVCR2, HCK, HCLS1, HCST, HEPH, HES1, HHEX, HLA-A, HLA-B, HLA-C, HLA-DMA, HLA-DMB, HLA-DOA, HLA-DOB, HLA-DPA1, HLA-DPB1, HLA-DQA1, HLA-DQB1, HLA-DRA, HLA-E, HLA-F, HLA-G, HMOX1, HNMT, HS6ST2, HSH2D, HSPA6, HTRA1, HTRA3, ICAM1, ICAM2, ICAM3, ICOS, ID1, IER2, IER3, IFI16, IFI35, IFI44, IFI44L, IFI6, IFIH1, IFIT1, IFIT2, IFIT3, IFITM1, IFITM2, IFITM3, IGF1, IGFBP4, IGFBP5, IGFBP6, IGFBP7, IGLL1, IGSF6, IGSF9, IKZF1, IL10RA, IL13RA1, IL16, IL18, IL18RAP, IL1B, IL1R1, IL21R, IL27RA, IL2RB, IL2RG, IL32, IL33, IL3RA, IL4I1, IL4R, IL6, IL6R, IL7R, INHBA, INPP5D, INSM1, IQGAP1, IRF1, IRF7, IRF8, ISG15, ISG20, ISLR, ITGA6, ITGA7, ITGAL, ITGAM, ITGAX, ITGB2, ITGB4, ITGB7, ITK, ITM2A, ITPKB, ITPR3, JDP2, JUNB, KANK3, KCNE4, KCNQ2, KCTD12, KIF11, KIF15, KIF20A, KIF26A, KIFC1, KLF2, KLF4, KLF6, KLF9, KLHL13, KLHL23, KLHL6, KLRB1, KRT19, LAIR1, LAMA2, LAMA4, LAMB2, LAMP3, LAP3, LAPTM5, LAT2, LATS2, LCK, LCP1, LCP2, LEF1, LGALS1, LGALS2, LGALS3, LGALS9, LGI4, LGMN, LILRB1, LILRB2, LILRB3, LIPA, LITAF, LMCD1, LMNA, LMO2, LPL, LPXN, LRP10, LRRC25, LRRC32, LSP1, LST1, LTB, LTBR, LUM, LXN, LY75, LY86, LY96, LYN, LYZ, MAD2L1, MAF, MAFB, MAL, MAN1C1, MAP3K6, MAP3K8, MARCO, MATN2, MBOAT1, MCOLN2, MDFIC, MEF2C, MEGF6, MEOX2, METRNL, MFAP5, MFNG, MGLL, MGP, MIA, MICA, MICALL2, MICB, MKI67, MLKL, MMP19, MMP9, MND1, MNDA, MOXD1, MPEG1, MS4A1, MS4A4A, MS4A6A, MS4A7, MT1E, MT1F, MT1G, MT1H, MT1M, MT1X, MT2A, MVP, MX1, MX2, MXRA5, MXRA8, MYC, MYCN, MYH11, MYH9, MYL9, MYLK, MYO1F, MYOT, NCAPG, NCAPH, NCF2, NCF4, NCKAP1L, NDRG2, NEK6, NETO2, NFATC1, NFIA, NFKBIA, NFKBIZ, NGFR, NID2, NKG7, NLRC5, NLRP3, NMI, NMU, NNMT, NOSTRIN, NOTCH2, NPC2, NPL, NR1H3, NR2F2, NR3C1, NR4A1, NR4A2, NR4A3, NUF2, NUPR1, OAS1, OAS2, OAS3, OASL, OGN, OLFML2B, OSBPL3, OSM, OSTF1, P2RY14, P2RY8, PAPLN, PARP14, PARP9, PARVG, PBK, PBXIP1, PDK4, PDLIM1, PDPN, PECAM1, PHF11, PHF21B, PHLDB2, PI16, PLA2G4A, PLA2G7, PLAC8, PLAT, PLAU, PLAUR, PLCG2, PLEK, PLEKHA4, PLEKHF2, PLEKHO2, PLS3, PLSCR1, PLSCR4, PLTP, PLXND1, PMP2, PON2, POU2AF1, PPIC, PRCP, PRELP, PREX1, PRKCH, PROCR, PRSS12, PRSS23, PSAP, PSAT1, PSD4, PSMB8, PSMB9, PSTPIP1, PTAFR, PTGDS, PTGER4, PTGS2, PTPN6, PTPN7, PTPRE, PTPRZ1, PYCARD, PYGL, RAB20, RAB31, RAB37, RAC2, RARRES1, RARRES2, RASGRP1, RASSF2, RASSF4, RASSF5, RBP5, RCSD1, RELB, RGS1, RGS16, RGS18, RHBDF1, RHBDF2, RHOG, RHOH, RHOJ, RIGI, RNASE1, RNASE6, RRAS, RRBP1, RSAD2, RTP4, RUNX3, S100A10, S100A11, S100A13, S100A16, S100A4, S100A6, S100A8, S100A9, S100B, S1PR1, SACK1D, SAMD9, SAMD9L, SAMSN1, SASH1, SAT1, SECTM1, SELE, SELENBP1, SELL, SELP, SELPLG, SERPINA1, SERPINB1, SERPINB9, SERPINE1, SERPINF1, SERPING1, SERTAD1, SFRP2, SFRP4, SGK1, SH2D1A, SH3BGRL, SH3BGRL3, SH3TC1, SHC3, SIGLEC1, SIPA1, SIRPG, SIT1, SKAP1, SKAP2, SLA, SLAMF7, SLAMF8, SLC10A4, SLC15A3, SLC1A3, SLC22A3, SLC2A3, SLC40A1, SLC7A7, SLC9A9, SLCO2A1, SLCO2B1, SLFN11, SLFN5, SMOC2, SNX10, SOCS3, SOD3, SP110, SP140, SPARC, SPARCL1, SPC25, SPHK1, SPOCK2, SPRY1, SRGN, SRPX, SSPN, ST3GAL1, STAB1, STAT1, STAT6, STK10, STK17A, STK17B, STOM, SULF1, SUSD3, SV2B, SYK, SYTL1, TACC1, TAGAP, TAGLN, TAP1, TBC1D10C, TCF7, TCIRG1, TCL1A, TEP1, TFEC, TFPI, TGFB1, TGFBI, TGFBR2, TGFBR3, THBD, THBS1, THBS2, THBS4, TIMD4, TIMP1, TIMP3, TIPE2, TLR1, TLR2, TLR4, TM4SF1, TMC6, TMC8, TMCO4, TMEM176A, TMEM176B, TMEM47, TMEM63A, TMEM71, TMEM97, TNC, TNFAIP2, TNFAIP3, TNFAIP8, TNFRSF12A, TNFRSF14, TNFRSF1A, TNFRSF1B, TNFSF10, TNFSF13B, TNS3, TNXB, TOP2A, TPX2, TRADD, TRAF1, TRAF3IP3, TRAT1, TRIM22, TRIM56, TRIP6, TRPV2, TTK, TYMS, TYROBP, UBE2C, UNC93B1, USP18, VAMP5, VAMP8, VAV1, VCAM1, VDR, VEGFC, VIM, VNN2, VSIG4, VWF, WIPF1, WIPI1, XAF1, YAP1, ZAP70, ZFP36, ZFP36L1, ZFP36L2, ZNF683

Column: Table_1.xlsx-S3-Table-S3_Good_prognosis_pyroptosis_genes_GPPGs_and_Bad_prognosis_pyroptosis_genes_BPPGs
Caption: the ESTIMATE algorithm to infer immune scores and tumor purity for the three groups (**Supplementary Table S1**)  Click here for additional data file
Genes (436): A2M, ABCA6, ABCA8, ABCC3, ABI3, ABI3BP, ACSL5, ACSS1, ADRB2, AHNAK, AHR, AIF1, ALDH1A1, AMIGO2, ANGPTL4, ANKFN1, ANXA1, ANXA11, AOAH, APBB1IP, APOBEC3G, APOE, APOL3, ARHGAP9, ARHGDIB, ARPC1B, ARRDC2, ASPA, ASPM, ATP1A2, B2M, B4GALT1, BACE2, BIN2, BIRC3, BTG2, BUB1B, C1QA, C1QTNF2, C1R, C1S, C1orf162, C1orf54, CACNA2D3, CAMKV, CARD6, CASP1, CASP10, CASP4, CASP5, CASP7, CCDC80, CCL2, CCL5, CCNB1, CCNB1IP1, CCND2, CD163L1, CD2, CD33, CD36, CD3D, CD44, CD48, CD53, CD6, CD69, CD72, CD74, CD86, CD96, CDH19, CDT1, CEBPD, CENPA, CENPF, CENPH, CFD, CFH, CGNL1, CH25H, CHEK1, CIB1, CIITA, CKAP2L, CLEC10A, CLEC2B, CLIC2, CMTM7, CNN2, COL8A2, COMP, CPVL, CPXM2, CRABP1, CRLF1, CSF1R, CSF2RA, CST3, CTSC, CUX2, CXCL12, CXCR4, CYB561, CYBRD1, CYP1B1, CYTIP, DAB2, DBH, DCN, DDC, DENND2D, DGKA, DHRS3, DHX58, DIRAS1, DLGAP5, DLK1, DLL3, DNASE1L3, DOCK8, DTL, DUSP4, EHD4, ELF1, EMILIN2, EMP3, EPB41L2, ETS1, EVI2A, EVI2B, EXO1, FBLN2, FBLN5, FCGR2A, FCGRT, FGD3, FGL2, FHL2, FLI1, FMO2, FMO3, FMOD, FOLR2, FOXO1, FUCA1, FXYD1, FXYD5, GADD45B, GAS7, GBP1, GBP2, GBP4, GCGR, GGT5, GIMAP1, GIMAP2, GIMAP4, GIMAP6, GIMAP7, GIMAP8, GINS2, GLIPR1, GLT8D2, GMFG, GNG4, GPR171, GPR65, GSDMD, GSN, GYPC, GZMA, GZMK, HCLS1, HCST, HK2, HLA-A, HLA-B, HLA-C, HLA-DMA, HLA-DMB, HLA-DOA, HLA-DPA1, HLA-DPB1, HLA-DQB1, HLA-DRA, HLA-E, HLA-F, HLA-G, HOXD10, HS6ST2, HSPA6, ICAM1, ICAM3, IFI16, IFIH1, IFITM1, IFITM2, IFITM3, IGF1, IGFBP4, IGFBP6, IGFBP7, IGSF9, IL10RA, IL13RA1, IL16, IL18RAP, IL1R1, IL27RA, IL32, IL33, IL4R, IL6, IL6R, IL7R, INPP5D, INSM1, IRF8, IRX5, ISG20, ISLR, ITGAX, ITK, ITM2A, ITPR3, JUNB, KCNQ2, KIF11, KIF15, KIF20A, KIF26A, KIFC1, KLF2, KLF4, KLHL13, KLHL23, KLRB1, KRT19, LAIR1, LAMA2, LAPTM5, LAT2, LATS2, LCK, LCP1, LCP2, LEF1, LGALS2, LGALS9, LGI4, LILRB2, LRP10, LSP1, LST1, LTB, LUM, LY86, LY96, LYN, MAD2L1, MAL, MAN1C1, MAP3K8, MARCO, MBOAT1, MDFIC, MDGA1, MEF2C, MFNG, MIA, MICA, MICALL2, MICB, MKI67, MLKL, MND1, MNDA, MPEG1, MS4A6A, MT2A, MVP, MYC, MYCN, MYO1F, NAV3, NCAN, NCAPG, NCAPH, NCF4, NCKAP1L, NETO2, NFKBIZ, NLRP3, NMI, NMU, NNMT, NOTCH2, NPC2, NR3C1, NTRK1, NUF2, OSBPL3, OSTF1, P2RY14, P2RY8, PAPLN, PARP14, PARVG, PBK, PDPN, PHF11, PHF21B, PHGDH, PI16, PLAUR, PLCG2, PLEKHA4, PLEKHF2, PLEKHO2, PLSCR1, PLSCR4, PMP22, PRCP, PREX1, PRKCH, PROCR, PRPH, PRSS12, PSAT1, PSMB8, PSMB9, PTGDS, PTGER4, PTPRH, PTX3, PYCARD, PYGL, RAB3B, RAC2, RARRES2, RASSF4, RASSF5, RBP5, RCSD1, RGS5, RGS9, RHBDF2, RHOG, RHOH, RNASE6, RRAS, RTP4, S100A10, S100A16, S100A6, S100B, S1PR1, SACK1D, SASH1, SCG2, SELP, SERPINB1, SERPINF1, SERPING1, SERTAD1, SFRP2, SH3BGRL3, SHC3, SIPA1, SKAP1, SLAMF8, SLC10A4, SLC15A3, SLC18A2, SLC1A3, SLC30A3, SLC9A9, SLCO2A1, SLCO2B1, SLFN5, SOCS3, SOD3, SP110, SPC25, SPHK1, SRGN, SRPX, ST3GAL1, STK10, STK17B, SYK, SYT13, TACC1, TAGAP, TAP1, TCIRG1, TEP1, TGFBR2, TGFBR3, THBD, THBS4, TIPE2, TLR1, TMC6, TMCO4, TMEM71, TMEM97, TNFAIP2, TNFAIP3, TNFRSF14, TNFRSF1A, TNFSF10, TNFSF13B, TOP2A, TPX2, TRADD, TRIM22, TRIM56, TRIP6, TRPV2, TTK, TWIST1, TYMS, UBE2C, VAMP5, VAMP8, VAV1, VCAM1, VEGFC, VSIG4, WIPF1, YAP1, ZAP70, ZFP36, ZFP36L1
